Paper: PMC8352923
Source: Rummagene, which extracts columns of genes from supplementary tables. Genes are given as human symbols even where the study used another organism, and not in the table's order.

Column: 41598_2021_95381_MOESM2_ESM.xlsx-Fig3_gene_list-Related_to_Fig_3
Caption: and shCREB1.2, CREBBP (shCREBBP.1 and shCREBBP.2) and EP300 (shEP300) (target sequences in Supplementary Table **S2**)  Supplementary Information 2
Genes (140): NBEA SHD SPTAN1 MACROH2A2 CRYZ CHRM3 AMER2 GNG5 RTN1 LINGO2 SEZ6L2 LHX2 JPH3 CXXC5 RPH3A BARHL1 RYBP CDH18 PAPPA ADGRL2 PRL KCNB2 DPYSL4 NRXN2 TAGLN2 SPOCK2 FXYD6 CA4 H3-3B FNDC5 LAMC1 FSTL1 EOMES PLCL2 TMEM123 SH3GL3 SLC6A3 PBX3 KCNA1 NRN1 TUBB2A SCN3B NETO2 DDX31 NEUROG1 MFGE8 TRPM3 FMNL2 CLIC1 NEUROD2 CHGA KLHL13 SHC1 MAB21L1 CXADR MPP3 RBM24 BLCAP CDK5R1 PLTP UNC5D KCNIP4 NDRG4 LGALS1 PTHLH AP5M1 TNFRSF25 CAMK2N1 GRM2 GLIPR2 LHX1 LDHB FNBP1 HDAC1 NID2 RAI14 TMEM132B SBK1 SLC29A4 TCEAL2 IRX3 SNCAIP ATP6V1G2 CAVIN1 CDH23 ALCAM MAP1LC3A YPEL2 RIT2 GLDC NENF ZNF91 TLE1 CHGB RPS2 TPM2 TEX2 CCND2 TBC1D9 EBF1 ASTN2 IGFBP2 SOX4 MTSS1 COL5A1 ZBTB20 SYT4 MT1F ABCC8 YBX3 MYADM RUNDC3A TMTC2 SERTAD4 GFPT2 TLE4 PDZD4 ZIC4 DUSP5 COL4A1 TSPAN9 ZIC1 ADCY1 CPNE4 LMTK3 KCNA5 ZDHHC22 PDGFRB SOBP GAS1 MCUB ESYT2 EN2 NFIX SH3PXD2A TIMP1 GRM8 DISP3 RND2 EFEMP1
